Paper: PMC9687557
Gene lists read by software from the paper's tables and supplementary files (Rummagene). Names were converted to human gene symbols, whatever the organism studied; row order is not kept.

Column: biology-11-01632.nxml--FACTOR
Caption: and T cells [37] were compared with the list of first quartile miRNA targets (**Table 4**)  OA regulators expressed by at least 1% of indicated cell types and targeted by first quartile EV-miRNAsCYTOKINESTNFIL6IL1BIL1ACXCL12CCL5IL11GROWTH FACTORSTGFB1IGF1FGF2BMP2VEGFAHGFANGPT2CTGFKITLGTGFB2INHBBIGF2BDNFPROTEASESADAM12ADAM17ADAMTS9MMP1MMP2MMP9MMP13MMP14PLAUPLATAPCTIMP2TIMP3
Genes (19): BMP4, CSF1R, ICAM2, IFNL1, IGFBP2, IGFBP3, IGFBP4, IL6R, IL6ST, PLAUR, PLG, SELL, SIGLEC5, TGFB1, TIMP2, TNFRSF17, TNFRSF1A, TNFRSF1B, VCAM1

Column: biology-11-01632.nxml--Unnamed_1
Genes (35): ALCAM, ANG, ANGPT1, BMP4, BMP7, CCL21, CCL26, CCL27, CTSS, CXCL11, CXCL16, FGF4, FST, HGF, IFNL1, IGFBP2, IGFBP3, IGFBP4, IGFBP6, IL6ST, IL9, INHBA, KDR, MIF, MST1, PF4, PLAUR, SERPINE1, TGFB1, TIMP1, TIMP2, TNFRSF1A, VCAM1, VEGFA, XCL1

Column: biology-11-01632.nxml--Unnamed_0
Genes (33): ADAM12, ADAM17, ADAMTS9, ANGPT2, APC, BDNF, BMP2, CCL5, CCN2, CXCL12, FGF2, HGF, IGF1, IGF2, IL11, IL1A, IL1B, IL6, INHBB, KITLG, MMP1, MMP13, MMP14, MMP2, MMP9, PLAT, PLAU, TGFB1, TGFB2, TIMP2, TIMP3, TNF, VEGFA
